Paper: PMC9197769
Source: Rummagene, which extracts columns of genes from supplementary tables. Genes are given as human symbols even where the study used another organism, and not in the table's order.

Column: 41588_2022_1082_MOESM4_ESM.xlsx-Supp_Table_10-Unnamed_1
Caption: In 45 of the 7**1**  Supplementary Tables 1–14
Genes (121): MYC LRP6 ITSN1 MRTFA MYB CNOT3 CBFB ANK3 MAP2K4 AKT1 ARID4B DNAH2 SMAD4 ERBB2 FLT3 NUP107 ARFGEF2 SRGAP1 NF1 FGFR1 BPTF CDKN1B DDX5 MYH14 PIK3R1 RBM5 FBXW7 TBX3 BAP1 AFDN CTCF TCF7L2 FGFR2 POLR2B KDM6A BRCA1 HCFC1 PTEN TP53 MAP3K1 EGFR ARID1B NCOR1 USP9X KMT2D HSPA8 RB1 MED23 NF2 CCNE1 CREBBP FOXO3 MDM2 PIP5K1A STK4 CCAR1 CAST PIK3CA ERBB3 IDH1 DNAH5 BRCA2 ESR1 RUNX1 DIS3 ARID1A DDX3X AURKA ZNF217 DNAH11 IGF1R SF3B1 CTNNB1 HRAS NOTCH1 STK11 ZFP36L1 FOXA1 SOS1 TSC2 MLH1 VEGFA CDKN2B CCND1 CDKN2A CHEK2 NSD1 KMT2C CAD CTNNA1 STAG2 PHF6 AFF4 CDH1 GATA3 FOXP1 HLF GPS2 TGFBR2 RPGR ERBIN KRAS PDGFRA CASP8 BMPR2 CCND3 TBL1XR1 NOTCH2 PBRM1 CIC PRKAR1A BRAF ACVR1B BRIP1 MEN1 MUC20 TOM1 ATM RFC4 AXIN1 MED24

Column: 41588_2022_1082_MOESM4_ESM.xlsx-Supp_Table_11-Unnamed_4
Caption: In 45 of the 7**1**  Supplementary Tables 1–14
Genes (49): SF3B1 TBX3 AKT1 PDGFRA CCNE1 GATA3 ARID1A RNF213 PTEN ESR1 MYC ATM MDM2 BRCA1 EGFR PIK3R1 KMT2A PIK3CA FBXW7 TP53 ARID1B STK11 RUNX1 CCND1 SMAD4 AFDN CBFB AKAP9 ZNF217 MAP2K4 BRCA2 KMT2C CCND3 ERBB3 FGFR1 NOTCH1 MED12 NCOR1 BAP1 NF1 SPEN ERBB2 RB1 IGF1R CDH1 BRAF MAP3K1 FGFR2 PBRM1
